Paper: PMC4337481
Gene lists read by software from the paper's tables and supplementary files (Rummagene). Names were converted to human gene symbols, whatever the organism studied; row order is not kept.

Column: mmr-11-04-2548.nxml--DEG
Caption: were constructed (Fig. 4). The candidate TFs and their downstream DEGs are listed in **Table II**  TFs and their regulated-DEGsTP53aSP1JUNSTAT3SPI1
Genes (18): CCK, CD163, COL1A2, COL4A1, IGFBP2, MAL2, PBK, PTX3, SERPINA3, SST, STMN2, SYNPR, SYT1, TAC1, TAFA1, TOP2A, UHRF1, VSNL1

Column: mmr-11-04-2548.nxml--TF
Caption: were constructed (Fig. 4). The candidate TFs and their downstream DEGs are listed in **Table II**  TFs and their regulated-DEGsTP53aSP1JUNSTAT3SPI1
Genes (5): JUN, SP1, SPI1, STAT3, TP53
